Gene lists read by software from the paper's tables and supplementary files (Rummagene). Names were converted to human gene symbols, whatever the organism studied; row order is not kept.

Genes (18): BCL11B, NCALD, SH2D1A, PRKCQ, CD3E, TRAT1, CD96, TRA, CD6, CD3G, CD3D, CD28, LCK, GIMAP5, CD2, SKAP1, NCOR2, ITM2A
Column: 41467_2020_17873_MOESM8_ESM.xlsx-Immune_signatures-Unnamed_4
Caption: 42. The genes in these signatures and their overlap are listed in Supplementary Data **5**  Supplementary Data 5

Genes (14): CD96, CD3G, NCOR2, CD3E, CD6, TRAT1, BCL11B, CD2, CD28, SH2D1A, ITM2A, CD3D, LCK, GIMAP5
Column: 41467_2020_17873_MOESM8_ESM.xlsx-Immune_signatures-Unnamed_5
Caption: 42. The genes in these signatures and their overlap are listed in Supplementary Data **5**  Supplementary Data 5

Genes (36): ZFP36L2, TMEM259, LEPROTL1, FLT3LG, TSC22D3, THUMPD1, APBA2, SLC16A7, ZNF609, DNAJB1, PPP1R2, ZNF91, CD8B, ZNF22, ARHGAP8, VAMP2, ABT1, GADD45A, ZEB1, GZMM, TBCC, SRSF7, TLE5, CAMLG, CDKN2AIP, RBM3, PRR5, PRF1, KLF9, CD8A, PF4, SF1, KAT6A, LIME1, TMC6, HAUS3
Column: 41467_2020_17873_MOESM8_ESM.xlsx-Immune_signatures-Unnamed_7
Caption: 42. The genes in these signatures and their overlap are listed in Supplementary Data **5**  Supplementary Data 5

Genes (9): ZFP36L2, KLF9, TSC22D3, GZMM, ZEB1, PRF1, CD8A, TMC6, CD8B
Column: 41467_2020_17873_MOESM8_ESM.xlsx-Immune_signatures-Unnamed_8
Caption: 42. The genes in these signatures and their overlap are listed in Supplementary Data **5**  Supplementary Data 5

Genes (24): ICOS, SRSF10, UBE2L3, SLC25A12, CD28, SEC24C, PHF10, ITM2A, BORA, NAP1L4, FRYL, ANP32B, PPP2R5C, FAM111A, TRA, YME1L1, ATF2, ASF1A, BATF, LRBA, NUP107, DDX50, GOLGA8A, RPA1
Column: 41467_2020_17873_MOESM8_ESM.xlsx-Immune_signatures-Unnamed_13
Caption: 42. The genes in these signatures and their overlap are listed in Supplementary Data **5**  Supplementary Data 5

Genes (26): IFNG, HBEGF, CCL4, DUSP5, LRRN3, CTLA4, APBB2, LRP8, EGFL6, DOK5, ZBTB32, SYNGR3, CD70, GGT1, CD38, IL22, IL12RB2, LTA, DPP4, BST2, ATP9A, APOD, BTG3, SGCB, DGKI, CSF2
Column: 41467_2020_17873_MOESM8_ESM.xlsx-Immune_signatures-Unnamed_16
Caption: 42. The genes in these signatures and their overlap are listed in Supplementary Data **5**  Supplementary Data 5

Genes (9): APOD, EGFL6, DGKI, HBEGF, IL12RB2, SYNGR3, CTLA4, CD38, CCL4
Column: 41467_2020_17873_MOESM8_ESM.xlsx-Immune_signatures-Unnamed_17
Caption: 42. The genes in these signatures and their overlap are listed in Supplementary Data **5**  Supplementary Data 5

Genes (26): PTGIS, BIRC5, EVI5, LIMA1, ADCY1, CENPF, CXCR6, DHFR, SMAD2, IL26, LAIR2, GATA3, CDC7, WDHD1, ANK1, PHEX, NEIL3, MICAL2, SLC39A14, MB, AHI1, SNRPD1, CDC25C, HELLS, GSTA4, PMCH
Column: 41467_2020_17873_MOESM8_ESM.xlsx-Immune_signatures-Unnamed_19
Caption: 42. The genes in these signatures and their overlap are listed in Supplementary Data **5**  Supplementary Data 5

Genes (32): CDK5R1, TOX, HEY1, MAF, CXCL13, ICA1, PVALB, MRTFB, THADA, PASK, STK39, CHGB, MYO6, SMAD1, ZNF764, LDLRAD4, H4C12, PDCD1, POMT1, SH3TC1, ELAPOR1, PTPN13, MYO7A, MAGEH1, CXCR5, KCNK5, SLC7A10, SIRPG, TSHR, CHI3L2, ST8SIA1, B3GAT1
Column: 41467_2020_17873_MOESM8_ESM.xlsx-Immune_signatures-Unnamed_22
Caption: 42. The genes in these signatures and their overlap are listed in Supplementary Data **5**  Supplementary Data 5

Genes (8): HEY1, PDCD1, CXCL13, ICA1, SIRPG, ST8SIA1, MYO7A, TSHR
Column: 41467_2020_17873_MOESM8_ESM.xlsx-Immune_signatures-Unnamed_23
Caption: 42. The genes in these signatures and their overlap are listed in Supplementary Data **5**  Supplementary Data 5

Genes (28): IGL, ABCB4, BCL11A, CD19, HLA-DOB, GNG7, BACH2, MS4A1, BLNK, QRSL1, DTNB, OSBPL10, MEF2C, COCH, MICAL3, PNOC, SLC15A2, TCL1A, FCRL2, GLDC, SPIB, CCR9, CD72, BLK, CR2, SCN3A, HLA-DQA1, TNFRSF17
Column: 41467_2020_17873_MOESM8_ESM.xlsx-Immune_signatures-Unnamed_25
Caption: 42. The genes in these signatures and their overlap are listed in Supplementary Data **5**  Supplementary Data 5

Genes (12): FCRL1, GNG7, BLNK, FAM177B, FCRL2, CD72, MS4A1, HLA-DQA1, CD19, MEF2C, TNFRSF17, BLK
Column: 41467_2020_17873_MOESM8_ESM.xlsx-Immune_signatures-Unnamed_26
Caption: 42. The genes in these signatures and their overlap are listed in Supplementary Data **5**  Supplementary Data 5

Genes (33): DNASE2B, CCL7, CD163, CD68, SCG5, COL8A2, CHIT1, MARCO, CHI3L1, PCOLCE2, CXCL5, RAI14, ATG7, MS4A4A, MSR1, COLEC12, SULT1C2, EMP1, BCAT1, PTGDS, FN1, FDX1, CD84, CYBB, CLEC5A, GM2A, GPC4, CTSK, ME1, SCARB2, SGMS1, ANOS1, APOE
Column: 41467_2020_17873_MOESM8_ESM.xlsx-Immune_signatures-Unnamed_28
Caption: 42. The genes in these signatures and their overlap are listed in Supplementary Data **5**  Supplementary Data 5

Genes (20): CLEC5A, CHI3L1, MS4A4A, ADA2, CYBB, APOE, COLEC12, KCNJ5, MSR1, MARCO, EMP1, CD163, RGCC, CHIT1, GPNMB, CTSK, BCAT1, CD84, COL8A2, JAKMIP2
Column: 41467_2020_17873_MOESM8_ESM.xlsx-Immune_signatures-Unnamed_29
Caption: 42. The genes in these signatures and their overlap are listed in Supplementary Data **5**  Supplementary Data 5

Genes (27): CXCR2, PDE4B, FPR2, MME, CD93, SLC22A4, KCNJ15, SIGLEC5, FPR1, CYP4F3, ALPL, CREB5, BST1, G0S2, MGAM, TECPR2, CEACAM3, TNFRSF10C, FCAR, CSF3R, DYSF, CRISPLD2, LILRB2, S100A12, HPSE, FCGR3B, SLC25A37
Column: 41467_2020_17873_MOESM8_ESM.xlsx-Immune_signatures-Unnamed_31
Caption: 42. The genes in these signatures and their overlap are listed in Supplementary Data **5**  Supplementary Data 5

Genes (29): SLC25A37, PDE4B, CD93, ETS2, FPR1, LCP2, CRISPLD2, IFNGR1, TLR2, NFKBIA, IRAK3, NLRP6, DYSF, TMCC3, BCL2A1, CYTH4, TNNT3, RILPL2, FCGR3B, IGF1, CSF3R, HPSE, BCL6, S100A12, C9orf72, LILRB2, ITPRIP, C10orf105, TNFAIP3
Column: 41467_2020_17873_MOESM8_ESM.xlsx-Immune_signatures-Unnamed_32
Caption: 42. The genes in these signatures and their overlap are listed in Supplementary Data **5**  Supplementary Data 5

Genes (30): EPN2, HES1, ABHD2, CCR3, KCNH2, CAT, HRH4, CD101, KBTBD11, TGIF1, SMPD3, PTGDR2, CYSLTR2, RRP12, RCOR3, IL5RA, SIAH1, TRMO, TKTL1, THBS4, TIPARP, MYO15B, SYNJ1, GALC, THBS1, ADGRE1, H1-2, ACACB, CLC, RNASE2
Column: 41467_2020_17873_MOESM8_ESM.xlsx-Immune_signatures-Unnamed_34
Caption: 42. The genes in these signatures and their overlap are listed in Supplementary Data **5**  Supplementary Data 5

Genes (33): ZNF205, KANK2, FGF18, LDB3, MAPRE3, PPP4R3A, TCTN2, SPN, ADARB1, BCL2, CDC5L, ATL2, PSMD4, XCL1, XCL2, TBXA2R, FUT5, NCR1, TINAGL1, PDLIM4, FZR1, ALDH1B1, APBB2, SGMS1, GAGE2A, PRX, ZNF528, TRPV6, ZNF747, MCM3AP, SLC30A5, MRC2, IGFBP5
Column: 41467_2020_17873_MOESM8_ESM.xlsx-Immune_signatures-Unnamed_37
Caption: 42. The genes in these signatures and their overlap are listed in Supplementary Data **5**  Supplementary Data 5

Genes (10): RRAD, MPPED1, LPCAT4, XCL1, TRAPPC9, MUC3B, FOXJ1, PLA2G6, MADD, DUSP4
Column: 41467_2020_17873_MOESM8_ESM.xlsx-Immune_signatures-Unnamed_40
Caption: 42. The genes in these signatures and their overlap are listed in Supplementary Data **5**  Supplementary Data 5

Genes (14): GZMB, KIR3DL2, KIR2DL3, KIR3DS1, KIR3DL1, S1PR5, SPON2, KIR3DL3, KIR2DS1, KIR2DS5, IL21R, GTF3C1, PMEPA1, KIR2DS2
Column: 41467_2020_17873_MOESM8_ESM.xlsx-Immune_signatures-Unnamed_43
Caption: 42. The genes in these signatures and their overlap are listed in Supplementary Data **5**  Supplementary Data 5

Genes (24): PRF1, IL2RB, GNGT2, NKG7, NMUR1, SH2D2A, CHST2, GZMB, CX3CR1, KLRB1, IL21R, ASCL2, ABI3, CD244, CD7, GNLY, TBX21, COLQ, CST7, PTGDR, KLRF1, B3GNT7, KLRD1, PDGFD
Column: 41467_2020_17873_MOESM8_ESM.xlsx-Immune_signatures-Unnamed_44
Caption: 42. The genes in these signatures and their overlap are listed in Supplementary Data **5**  Supplementary Data 5

Genes (7): NPR1, PPFIBP2, HSD11B1, CCL22, CCL13, CCL17, CD209
Column: 41467_2020_17873_MOESM8_ESM.xlsx-Immune_signatures-Unnamed_46
Caption: 42. The genes in these signatures and their overlap are listed in Supplementary Data **5**  Supplementary Data 5

Genes (33): TMPRSS13, TNFSF13B, CD209, TTYH2, LY75, PDCD1LG2, ENPP2, SAMD9L, RFTN1, IL21R, CHST7, CSF2RA, ST8SIA4, HSD11B1, WDFY4, NR4A3, CCL13, CISH, IRF4, CD86, BCL2L11, SYNPO2, CLIC2, SYNGR3, ADAMTSL4, N4BP2L1, LAMP3, SYT17, CCL22, ANTXR2, PTGIR, NPR1, CD80
Column: 41467_2020_17873_MOESM8_ESM.xlsx-Immune_signatures-Unnamed_47
Caption: 42. The genes in these signatures and their overlap are listed in Supplementary Data **5**  Supplementary Data 5

Genes (31): VASH1, NUDT9, GSTT1, CLEC10A, PREP, CSF1R, GUCA1A, CTNS, DCSTAMP, CD1E, SYT17, CD1C, SLC7A8, CARD9, LMAN2L, RAP1GAP, CH25H, ABCG2, TACSTD2, BLVRB, MS4A6A, CD1B, HS3ST2, PPARG, CD1A, SLC26A6, F13A1, FABP4, MMP12, PDXK, FZD2
Column: 41467_2020_17873_MOESM8_ESM.xlsx-Immune_signatures-Unnamed_49
Caption: 42. The genes in these signatures and their overlap are listed in Supplementary Data **5**  Supplementary Data 5

Genes (14): HS3ST2, CARD9, CD1C, FABP4, CSF1R, SYT17, MS4A6A, CH25H, F13A1, ABCG2, CLEC10A, VASH1, CD1E, MMP12
Column: 41467_2020_17873_MOESM8_ESM.xlsx-Immune_signatures-Unnamed_50
Caption: 42. The genes in these signatures and their overlap are listed in Supplementary Data **5**  Supplementary Data 5

Genes (5): LAMP3, IDO1, CCL1, EBI3, OAS3
Column: 41467_2020_17873_MOESM8_ESM.xlsx-Immune_signatures-Unnamed_52
Caption: 42. The genes in these signatures and their overlap are listed in Supplementary Data **5**  Supplementary Data 5

Genes (69): RAB32, UNC93B1, HLA-DRB1, HLA-DRA, FCER1G, RAB34, TAP2, BAG6, FCGR2B, PSAP, YTHDF1, AP3B1, THBS1, HLA-DQA1, HLA-DOB, HLA-DMB, RAB3C, HLA-DPA1, AZGP1, RAB6A, HLA-DMA, PSME2, RAB27A, RAB33A, HLA-DQB1, PYCARD, RAB10, ERAP1, KDM5D, RAB4A, IDE, WDFY4, HLA-A, CLEC4A, PSMB8, B2M, PSME1, RAB8B, HLA-C, FLT3, RFTN1, HLA-F, TAP1, HLA-DPB1, PSMB9, RAB3B, RAB5B, ATG5, CD74, HFE, RELB, HLA-DOA, HLA-E, MR1, FCGR3A, RAB35, HLA-DQA2, HLA-B, CTSE, HLA-DRB5, HLA-G, IFI30, CALR, TAPBP, TAPBPL, HLA-DQB2, FCGRT, MFSD6, FCGR1A
Column: 41467_2020_17873_MOESM7_ESM.xlsx-Sheet1-Unnamed_1
Caption: at least half of all human ccRCCs are immunohistochemically positive for MHC class II expression39,**4**  Supplementary Data 4

Genes (80): PPIG, TTF2, MORF4L2, TMSB10, DDI2, WTAP, NAA40, ROCK2, TERF1, CTC1, WDR77, TP53BP1, RBM39, VARS1, TRIM47, DDX54, SUMO2, MAPK1IP1L, PAX8, BAG4, DDX50, HGS, CARS1, RUVBL1, EFTUD2, FUT1, XRCC4, RRP1, API5, ZFYVE19, RBM8A, FIP1L1, MBOAT7, UBAP2L, PPT2, ASH2L, SLC39A7, DYNLT1, NPEPL1, GSDMD, QKI, TM9SF4, SURF6, EIF3H, SLTM, BCLAF1, USP7, SMARCA4, EIF3G, ZPR1, TBL1X, BAG2, BUD31, PSMF1, TUBB6, ZMYM4, THRAP3, NMT2, ANP32A, SAFB2, HM13, PRRC2A, SPAG7, DPY30, FXR1, XRCC1, RANBP3, POLDIP3, MARCKSL1, NUP85, JPT2, SPRR1A, MAFK, USP48, SNRNP70, LRRFIP1, NELFA, HAT1, SMARCE1, SMARCB1
Column: 41467_2020_17873_MOESM6_ESM.xlsx-GSEA_Up_in_VpR_vs_WT_cortex-Unnamed_1
Caption: quantitative proteomic analyses of six samples of WT cortex and six tumours each from Vhl∆/∆Trp5**3**  Supplementary Data 3

Paper: PMC7431415
